Gene lists read by software from the paper's tables and supplementary files (Rummagene). Names were converted to human gene symbols, whatever the organism studied; row order is not kept.

Genes (6): CD14, CD19, CD4, CD69, CD8A, IL7R
Column: jvi.00849-26-s0001.pdf-0-Antigen

Paper: PMC13712891
